Source: Rummagene, which extracts columns of genes from supplementary tables. Genes are given as human symbols even where the study used another organism, and not in the table's order.

Genes (2270): CRACDL KLF2 YEATS2 WDR76 TOP2A NARF TJP3 FGFR1 SRGAP2B KIF22 LMBR1L SRSF9 TET2 HADHB SLC38A5 NOL9 POC1B BACH2 PKN2 SLC44A1 EML2 LYRM7 SAMD10 PDIA4 PER2 SNRNP40 ATP6V0D1 POLR3H MYC ZNF260 SIAH3 SH3RF3 LCOR NCAPG2 DAAM1 GAREM2 TMEM123 LPAR2 PSMC4 NCEH1 GLIPR1 EDAR MAGED1 PJA1 PHF3 EIPR1 ZXDA IER5 WBP1L RPL7L1 ZNF879 SNX18 CACHD1 SAYSD1 NELL2 TSPAN18 SLC40A1 KLF9 ZNF692 PLCL1 DCTPP1 PRKACB TIMM13 GIMAP8 ITGB1BP1 RAC3 VDAC2 BLTP1 CCDC141 TBL3 STAT4 PDK1 ITGA6 ENTREP3 RPN2 HS6ST1 SLC15A4 N4BP2L1 AP1B1 NSD2 ZMYND11 ABHD13 TSPAN5 UBE2G2 IARS2 KPNA5 MIDN PLP2 TBC1D16 ADAM9 NPAS2 CLIP4 CSNK1G3 MAPK6 PPFIBP1 PABIR1 PINK1 FAM13B TUBA4A MBP ACSS2 RCC1 NIPA1 ATP5F1E DENND1B ACTR3C SPAG5 MAP3K5 PEX12 ADPRM AKTIP FADS1 TRAP1 FMNL3 SUSD4 CCT2 ARHGAP12 ZFP14 ARMC6 SH2D1A FASTKD5 TRIM8 CYTH1 TIMM10 N4BP2L2 HMGN2 KALRN ABCC1 ZNF32 RAB29 HDIP1 MRPL18 ELOVL4 RPS29 DYRK3 MAST4 CEP57L1 KMT2A MAP2K1 IGBP1 LY96 RNF220 CTLA4 GK MAP3K2 SLC25A19 EFCAB14 TGFA YRDC TLE4 GRAPL GALE MRPS15 CALCOCO1 RUMY3 SCML1 ZCCHC9 CLSTN3 NDUFV1 SCYL3 TAF7 SRCAP DNAJC10 THUMPD2 LRIG2 HLA-DPA1 RAB22A POP7 ITGB2 CLPTM1L SUOX SHC4 VSIG1 PHF10 POC1A GNAQ LSP1 PSMA4 TTL ZCCHC14 UQCRC2 RBBP9 SAMHD1 TRIP4 DUSP28 BCLAF1 SMIM30 GPR35 INTS8 PUF60 STX1B ATP23 CD59 ZNF277 LRP1 CHCHD2 ZNF700 TPP1 CERK TENT5C PLIN3 RASSF3 ZBED6 KPNA2 DENND6A CHCHD4 POLR1D ZC2HC1A MANF VPS13C TOR1A NPAT ITGAE CKS2 AP2S1 EXOC1 NYNRIN ELAC2 DOCK10 GNPAT SH3BP1 CD226 ZNF383 CEP68 UBXN7 ZNF816 NRARP FOXP1 VEZF1 SLC2A3 ADK GTPBP8 TPRG1L ADAM8 EIF3F DHX9 DCAF6 TRIM5 PRC1 UBIAD1 POP5 ZNF559 CLDN11 TLNRD1 SPTBN1 WNT10A MAP1LC3B LYPD3 PIK3AP1 ARID5A UCHL5 RNASET2 ZDBF2 GPI GADD45B ITGAX EPC1 ANKMY1 UNC119B DUSP6 RPS12 COL6A2 ZNF329 FZD3 ANXA1 SNRK CXCR5 DNA2 CCDC146 MMP25 BATF3 UBL3 AKT3 LRRC59 SBF2 SNED1 GNPDA2 RASGRF2 ZNF502 ZNF211 NCF2 FOXO3 NDFIP2 LAPTM5 PDLIM5 GPATCH2L REG4 RIF1 PDE4A SAMD8 ARHGAP11A EGLN3 ATMIN KIAA1143 ARHGEF12 ITK CCDC125 UAP1L1 CYTH3 NT5DC2 KLHL8 ABI3 SEC24A MRPL35 DIDO1 LRP8 CCNG1 CUBN WSB2 TINF2 UBE2S HNRNPU NDUFAF8 GPA33 CD101 CETN3 PTPRC GTPBP6 SORL1 TTC39C IRAG2 DNAJC17 ATM DDX54 ADAMTS10 PLEK GNA15 TMEM65 AIF1 BMAL1 RAVER2 RER1 LDLRAD4 JPT1 ZNF583 FANCI CXCR3 NSMCE1 ACAD9 CCDC112 PSMB7 DNAAF5 PRRC2B RPL39L TCP11L1 RUVBL2 IKZF2 GKAP1 FAR2 ZFP62 SLFN13 MTHFD1 ZNF516 VPS41 CYP2R1 PTPRK RPS4Y1 ZFP36L1 MTX2 DNAJB9 RASGRP3 NDUFA10 ARHGEF6 KIFC1 UCP3 GRK2 LAG3 ZC3H8 TMEM220 CENPP ATP9A PLA2G12A HDLBP GAPDH DLAT ZZZ3 SCRN1 SLC29A1 CCR5 CD200 GPRASP1 STAG1 TCF3 TIPE2 KLRD1 STAT5B CCNB2 ING5 ZNF780B CKB SLC7A6 LEF1 TGFBR2 PDCD4 PRDX4 MID2 SOCS5 BLM PCBD1 KIT FUT7 VAMP4 PRG4 KIDINS220 HSPD1 ZNF224 CDV3 ZMYM2 DENND3 RNF19B ATP2C1 KLHL42 KLHL25 ADTRP SMAP1 ABCD2 COMT ICOSLG ABL2 GPCPD1 AUTS2 WDR45B GLIS2 SLC16A2 ZBTB4 FRS2 TTN TSC22D2 ZNF540 COQ3 FYB1 DOCK3 TFDP1 ZNF615 CCDC85C CD48 ZNF398 KDM4C TANC2 STOM PLAG1 PLEK2 RPS14 KCNAB2 MAP2K4 RNF130 RIMKLB SLC12A6 ACOT7 TIMD4 NCALD CCDC186 TRIM22 CTDP1 SIRPB1 CYB5A ATP11A ZNF593 NFS1 BRPF3 ARHGAP32 RGMB ALDH6A1 PTPN9 PPID KDM4B ZNF268 TTC9 MCOLN2 SMPD1 BEND5 TMEM230 IL12RB2 TRIM14 GRK6 DBN1 P2RX5 RALGPS2 HLCS SATB1 GRK3 LYSMD2 HIC1 ARHGDIB ZNF548 RPP30 ZNF333 PATJ MGA AMOT ZNF662 ZNF354C MIS18A FSCN1 PDE8A ADGRA3 CDC50B ELK4 ZNF416 RPL22 P4HA1 VIM FAHD2B RPS8 KIAA1958 PPP6R1 LSR TFDP2 CASZ1 CHMP3 WDR62 DHRS12 RASA3 DUSP5 UBTF CD58 DDX3Y ZNF641 TIPE1 EXPH5 DISP1 MAPK1 RPL9 UBR5 RASGRP2 NOP56 EPG5 GYG1 ADAM19 SHISAL2A TAPT1 FAM177A1 FAM174B IRS1 CHEK2 GLB1L2 SEC61A2 ABHD6 MPP7 PSMD4 DHFR USP3 SMC5 PHKA1 ARHGAP11B GADD45G HBEGF C1orf162 AP3S1 MGAT4A MLH1 CTSL HSPA1L FBXL5 PDGFB GDPGP1 PLAGL1 JMJD1C KYAT3 CST7 FASN ANPEP DGKA SYDE2 CDC123 TDRD7 H3-3A MAP3K1 MARCKSL1 TUBA1B ZNF44 PTCD3 OSER1 NDUFB4 GLIS3 GPR174 LITAF IKZF4 EIF2AK4 RGS10 DIXDC1 PI4KA CD52 DRC9 ZBTB2 GPRIN1 IL22 KLF11 CKAP2 HS3ST3B1 SLC25A32 SQOR SRSF1 OLFM2 PTPN3 FNDC3A ZNF528 DAPK1 JADE1 BIRC3 CDKN3 BRAF HECA CYP20A1 MSI2 PIGA CYLD MIA3 HSPA5 IL23R ATP6V1G1 CORO1B ARHGEF10 CDK5R1 SKIL VPS36 MIMS2 NHERF1 MYO5B IRS2 MYL12B GBE1 ITM2C PSMD14 TMEM9B RFC3 SLC31A1 ZNF571 PFKM ANKRD37 TNRC6C TNFRSF12A RNF157 TUBB BCL2L11 DBH GPR18 GATA3 FXYD5 CBLB ICOS SELENOK ZFYVE26 MRPL11 RAB19 MYO18B DNAJC3 S100A6 ZNF582 EMC8 CIP2A LTA4H SAAL1 PTPRO GSS ZBTB24 SENP3 RBMS2 EIF4B HSP90AA1 ZNF302 RAB11FIP2 TIMM50 MASTL GATAD2A SPDL1 TIMELESS NEIL2 MED29 SLC9A7 ELK3 BIRC2 CMTM6 MRPL20 SORD RNF144A ABCA2 ALG8 KRCC1 XPNPEP1 STAMBPL1 CDC37 LPXN MCM6 RB1 DENND4C EEF1AKMT1 KLHL9 PTTG1 RBM28 ATAD2 ZNF461 BUB1 PROSER2 DUSP16 EXOC6B PPFIA4 JUNB PRMT2 GNB4 SLC35D2 MARVELD2 ST7L EVL CITED2 ZNF562 ANKIB1 CD2 ZSCAN26 ZBTB11 SLC25A37 ZNF671 MCAT SLF1 ABCA5 SOX4 PAICS FZD1 RRP1B GTF2H3 PPP1R13B BBS2 CSF2 LUZP1 CSNK1E CDH1 RNFT1 GSR RAB15 SCFD2 AHCYL1 NIPAL3 ARRDC2 ZNF134 KIZ CFLAR ALYREF RCBTB2 TLE2 FOXO1 UTP25 KCNJ15 ZMAT3 TREML2 MTSS1 CHST15 CORO1A GGCT ORAI2 CACYBP RARS1 CTSW CNN2 ANAPC1 AFDN ARPC1A CSDE1 USP31 FRY RPL31 SLC25A39 PLEKHF1 FAM8A1 ARRDC5 LRRC42 RIMS3 EED ARHGAP5 GRAP2 FKBP5 PDE3B SEL1L3 TCF7 GALNT2 PSTPIP1 TMSB10 CDK2AP1 SMG6 UQCRC1 DNAJB5 ARHGEF7 INSR SPAG1 ID2 DNAAF9 AK2 VGLL4 TMEM106B CTSA ST6GALNAC6 RTL6 CLN6 UHRF2 RAB27A PRSS23 SLC35F6 CPT1A NACA RPL21 PPM1G TCP11L2 CLIC5 SNX10 INSIG2 HIGD1A SYTL3 AUH STAM PLD6 PIH1D1 JHY TEX30 NRCAM LY9 HK2 ARHGEF3 XPO5 AP3S2 PPP1R18 OSTF1 HDGFL3 RSAD2 TATDN2 ADD2 PTGES2 TRAF6 WSB1 TJP2 KMT5B SLFN5 ZNF266 ZNF175 MAP2 LZTS3 ZBTB25 RUMY2 MAOA AHNAK ASPHD2 SETD7 SH3BGRL DPEP2 MBNL1 MAP1A NKD1 WDR54 SCARB1 MED15 SIRPG FTH1 SACK1G SECTM1 SNAPC5 AMIGO1 JAZF1 OXNAD1 ZNF853 AIM2 GRAP MYO1D CCDC167 CLK4 SLC25A5 EPAS1 NUP155 ERO1A IPO9 PRPSAP2 PMPCA ZFYVE9 C12orf75 EMG1 PAAF1 TSPAN3 UTP14C PHB2 PSMD1 SPHK1 TMEM229B RABGAP1L ERCC6L2 SMAD7 PPARGC1B ADGRG6 ATF7IP MIDEAS ATXN7L3B RAB27B STOML2 AP4S1 ZNF594 MTERF4 SLC37A3 HNRNPM RCL1 PPP1R14B ALDOC RPL10A TPT1 PAG1 IPCEF1 SFI1 SIT1 H2AX ARHGAP25 NUDT5 ZCCHC2 CD3E PPP1CB PCNX1 GNLY NUMB NUP37 CCNB1 LAP3 FUCA1 NIPAL1 GCNT4 NFIL3 ZNF831 PLEKHA6 ZC3H6 RPL19 RAD51AP1 TBC1D22B XYLT2 SLC10A3 PPP5C ELL2 SIPA1 GDPD3 HSDL1 THBS1 ODC1 RAB20 ARID3A BCAP29 CXCR6 MAFG LEPROTL1 PLK3 RALBP1 CD96 IL6R STIP1 RESF1 UAP1 MFSD1 BACH1 MAFF MBTPS1 CTNND1 RPL27A POLR3B LPAR6 POLDIP2 GRAMD1B CA2 DNMT3A FNBP1L UBTD2 PCNX2 NRROS SHCBP1 APLP2 PLK1 ARID3B SPECC1 KMT2C USP48 TSC22D3 NCAPD3 DPY19L2 PER1 ABCB1 TCEA3 ATP1A1 NDUFB5 ACACB SELP POLR2L IFIT5 IL13 CPOX DDHD2 ZNF45 ZBED5 BMPR2 ZNF493 MYCBP2 NUP160 CEP70 SNRPA IFNG FIRRM RRP15 SEPTIN5 HPCAL1 PRKD3 IL26 RPA1 BUD23 PRDM1 GPN3 IGFBP4 POLG2 TNFRSF8 RGCC MAN1C1 SLC35B4 ARMC8 RETREG1 DUT PCMTD2 AKAP8 ITPR2 ECI2 C9orf78 CYTIP APEX2 SURF4 CPEB2 DNAH11 MEX3C ZBED4 LBH EXOSC2 MTF2 RSU1 NDUFS3 ZNF766 MPC2 TENT5A ZNF529 ZBTB41 NBEAL2 DUSP18 RPS3A IL6ST TMOD2 TTF2 LAT2 WHAMM GABARAPL1 DUSP10 GRIP1 ZNF566 FGF11 PMEPA1 CARD6 UXS1 GALNT10 AJUBA S1PR2 HELLS SEPTIN3 GATA2 ZNFX1 PRDM11 RPL27 MPDU1 DAGLB ARF4 ZNF549 OSTM1 MLLT11 MFAP3L INTS15 SOX8 UQCC6 SS18 ITPR1 TIMM10B BHLHE40 SMARCA4 FAM117B SAMD3 ARRDC4 SOX12 PLAU LPGAT1 NPTXR ACVR1 BATF LRATD2 DTX3L VDR JAKMIP3 ZSWIM1 TMEM223 HMG20A BBC3 MNT SLA ABLIM1 BICD1 GCC2 DNMT1 IL17RA RNF125 EEF1A1 CEP57 JUN FAM153A ZNF669 UBE2H INPP4B NCLN ALPK3 PHTF2 YPEL5 HAGHL MIGA1 RPL39 CAMK2N1 SERINC3 DUSP4 TYW3 IL1RAP METTL3 MICOS10 ITGA4 MXI1 MBNL3 FBXO34 KIF26B ALDH18A1 DOP1A KDELR1 HDAC3 DHRS3 RASAL3 ARAP3 ABHD4 CASP3 CCNE1 ARK2N ZNF485 PARP15 F2R MRC2 NRN1 ATG9A C4BPB PTPRN2 NAPA PLXNC1 BCL9L FAM117A MYEF2 SPTAN1 ZNF34 CHD2 LMAN1 HECW2 PAFAH2 CEP104 RDH10 CCDC69 P2RX1 PSMD2 NCOA2 MT2A CDCA4 LAMP2 PC PHLDB3 CHMP1B TIMCC OSBPL1A POMZP3 SACK1D SLC25A36 CCT7 ZNF345 NIN DTX2 DDX5 CD40LG CREBRF ZC3H12D CPT2 PDE9A RAB30 SIRT1 HADH ENTHD1 EXOC3 PRPF31 OGA SERINC5 NR3C2 IDS TRIM13 CCDC124 STX10 PIK3IP1 PFKP DLD IVNS1ABP AIFM1 SERPINB1 ZNF704 TENM1 ATL3 TBL1X RAB3D NCR3LG1 CKS1B SAT1 ANK3 SNRNP35 PARP6 KXD1 ENO2 LCMT2 SYP SLIRP ST8SIA4 CCDC6 AURKA CCDC86 ZNF212 ERLIN2 NCAPD2 KCTD12 CSTF2 FOXJ2 INTS7 PTPRM ZNF22 IL32 SUN1 TLE3 HK1 ATP5ME ZNF511 FHIP2A MTX3 RAB12 GIPC3 NUP93 TRAT1 TGFB1 PRMT2IP RFC2 TENT4A UBE2M PAM S100A4 NUDC VRK1 TRIM16 ZBTB18 SLC50A1 UGP2 ZNF17 HMGA1 OTOA CD4 GIMAP2 KLF3 SNAI3 CDKN1B SMAP2 SMTN CARM1 ZNF611 VDAC1 ZBTB42 MEST CCNE2 RCC2 POLR3G FHIT NLRC3 MDH1 ALKBH8 KNSTRN ATG14 MNMIP1 NBR1 CAMSAP1 RAP2B THOC3 SMURF1 RPL11 ERCC6 GPX7 ZNF428 CCHCR1 KIAA0513 KDM1B TOMM40 MMAB ITPKB NBL1 CEP120 FARP1 TSKU PITPNC1 ARHGDIA EVI5 EPS8L2 CD28 ALCAM BTAF1 YBX1 PHC3 LRRC32 ZNF821 KIF11 LYRM2 LIMA1 ZNF169 RBM38 HNRNPAB ITGA5 PPP6R3 HERC4 RPL35A ZFAND5 B3GNT5 GJB2 QTMAN B3GALT6 FAM120C CCR7 ADI1 KLHL24 IL23A NNT GID4 SPSB1 SNAPC3 GLT1D1 NUF2 SLC26A2 SGK1 CTSB KLHL28 DUS1L ID3 WDR26 KLF7 STYX SOCS2 LMNB1 ZNF552 MAML3 TMEM63A ARIH2 ZNF573 LETMD1 HGSNAT IRF4 ERC1 FAM162A HERC1 BCOR RNF14 MAF KCTD21 PLEKHA2 SRSF2 HLA-DMA CAMK1D RNF207 SLA2 BCL2A1 SCML4 BBS9 HACE1 SPAG4 CCNF MLXIP LONP1 SCARF1 CIT ZNF227 IL18RAP CHURC1 SSH3 RHOB PLEKHA1 SLC16A7 SERTAD2 LDHA SEPHS1 ZNF395 MAPT AFF1 NOP53 SLC20A2 CHD6 NUAK2 FASLG MCM7 BAG1 CACNA1I KBTBD2 RING1 ZBTB10 NUP205 KBTBD7 SASH3 NAGS MZB1 ZFYVE1 CCNI IL3 TFB1M CRACR2A SREBF1 TBC1D20 CGAS FABP5 SSBP4 ELF4 DDX28 BID ZNF551 RPS27 ZFP3 PGP ZNF563 SP4 AVEN FAM120A RPL18 ZFPM1 GZMA EBP VPS13D CRYBG3 TDG ZNF764 OXCT1 BTBD7 AGTPBP1 CHD7 PIK3C2A FOXRED2 ERO1B NCOA5 EPHA1 BTN3A2 CDC14B UMPS IL1R1 ETV6 TRIM25 COA7 NCBP3 ME2 EMC4 UBASH3B CCSAP CABIN1 MEX3D ZNF469 LPIN2 NINJ2 PRKDC CCDC28A AK4 MICAL2 RORA LIMS2 HRH2 FURIN TRABD2A EVA1C HSD17B11 PRKAB1 QPCT FANCC NOP16 EFR3A KCNA3 NAXE RTN2 PJA2 SACK1F ASXL1 TNFSF11 KHSRP CUX1 SLC45A4 WDR59 PARP8 THEMIS TBKBP1 NECTIN1 IPO5 PPT1 MLST8 APBB1IP UPP1 PARP1 ATOSB KCNC3 CDK12 PTPRF ZNF814 FXR2 FOXP3 HMGCL GABBR1 SLC26A6 CD247 MSRB1 STRADB ZNF527 SCPEP1 SMURF2 MMP2 MTCH2 PMS2 FHIP1A VTI1B DFFA PRELID1 COL5A2 UPRT FLOT1 RHOU ARHGAP10 MCTP2 BABAM2 H1-0 AKIP1 KIAA0930 MRTO4 VPS26C ZNF75D SKI UBALD1 HPRT1 PTBP1 MAP3K8 ATPSCKMT STMN1 ZNF347 RUNX2 STK39 ZNF592 GPR55 PRPS2 FBXW11 ANKRD55 TNFRSF10B CYB561D1 RAD21 LIF SLC25A13 GIMAP1 SESN3 PRKAR2B MACROH2A1 HCFC1 LSM7 GJB6 IGF1R NPL MYO1G TRIM44 WASF2 LGALS3 OFD1 SNX19 ZBTB20 PIGM MEX3B FBXL12 ZNF827 ZNF649 DUSP3 BNIP3 ZNF791 CXCL8 ATP9B GMPPA GLUD1 PFN1 BICDL1 MIB1 FAM13A VPS8 GEN1 POFUT4 RABL2B LRP6 SLC7A6OS RAB38 AMZ2 RPS6KA5 ZNF624 ZBTB1 ZNF91 MRPL57 TMEM248 ATP6AP2 RPIA IL9R ZNF629 DDIT4 COTL1 NSMF PSMC3 PRICKLE3 HILPDA RBMS3 LTBP3 COL6A3 KANSL1 ZBTB21 KCTD11 DGCR8 TAGAP CYB5D1 BORCS7 GAD1 MSRA PPCS FYN NR1D2 SLCO4A1 ZNF836 CLK3 PLEC PRR11 CSE1L BRWD1 MCCC2 S100A11 HVCN1 IRF2BPL GSE1 NUP85 BTBD19 FAM86B1 ZNF417 KTI12 B3GLCT AMPD3 CENPN CDCA3 CDCA5 U2AF1 ATP5PB GLB1 RXRA IFNGR1 CNST SPINDOC ISM1 EEIG1 ZFX TGIF1 NDRG1 TBXA2R CCDC88A B4GALT6 C16orf54 TDP1 CD6 GIMAP7 ASMTL SHQ1 IFNAR2 HDAC7 MAP4K3 DDX39A AIMP2 RPS27A STK38 MRPL37 RGS16 RNF166 SH2D2A PHF21A PARPBP RAN ZNF202 CHIC1 ALDOA MGAT5 SNX25 LAIR1 ANKRD28 LIG1 CS EVI2A PTK2 PCMT1 SFMBT1 ACYP1 KLF13 APBB1 MAP3K14 ZNF181 RREB1 PTTG1IP TSPAN14 SLAMF7 RPS25 RAD51D DNM3 SRM PEX2 EIF4EBP2 ETS1 CPM DNHD1 TDRKH EMC10 ATP6V0E1 SLC35D4 NDUFS6 ZNF501 TCTA INSIG1 FCMR EZH1 ZBTB9 ZNF652 RALGAPA2 EEA1 ENTR1 FANCD2 AKAP9 ERMN SRSF3 INPP5K ATP5MC1 SNRNP25 GNAS GPSM2 DYNLT3 FOSL2 KLF10 STXBP5 AKAP13 FKBP11 RAP2A CLTB TNFRSF25 BNIP3L MTR UTRN COA1 TCEA2 PRR7 UBE2R2 PDHA1 ZNF561 RNF168 IER3 OCIAD2 FAM120AOS IKZF3 DCHS1 ACVR2A USP35 TSC22D1 AGMAT CC2D1B STAMBP CAST TBCD TCP1 TMED8 PGK1 HSF4 PLCD1 ZNF300 EXOSC8 NOTCH1 SSBP2 COMMD6 RAB13 KANSL3 PDK3 LRRC8A ATP1B1 EBPL RPS6KA2 SLBP RNFT2 RBBP7 IDH1 CASP7 EPHA4 ATP10A LMNA PCNA ZNF805 TMEM201 ATP5F1A JAK1 ATAD3A CEP250 NAP1L2 PSMA3 PNRC1 TPST1 MORF4L2 NAMPT SEPHS2 SH3YL1 GAB2 TUFT1 SDHA SLC23A2 EXOG MRPL16 SGK3 MRGBP ZNF136 MPP1 ABTB2 ZNF557 THADA SMCO4 ZNF124 FAM169A LRRN1 CRTAP SMARCA1 TMEM167B HOPX FUT8 SPRING1 JMY PHB1 TMPRSS3 FOXK1 MRPS7 PSMB2 RASGEF1B DDX60L TRIB2 CD38 ATP2A2 ZNF470 ABAT BLOC1S4 GPR171 BCL11A MAZ DUS3L TFRC DDX60 TNRC6B RPL30 RCAN3 LONRF3 PGM1 SYT11 TMEM71 CUTC ATP5F1B SRSF4 AKR1B1 ACSL6 ZNF197 CCT4 ZNF24 TCEAL1 CARD8 DEF6 RAB33A TNFRSF10A SLC43A3 PLEKHB2 DENND6B TIAM2 SLC30A9 DKC1 MED24 MOSMO BMF TNIP1 NCKIPSD PEG10 KPNA1 PDCD1 TGFBR3 TES TMX4 TPK1 C2orf81 FEN1 ZBTB37 WDFY2 TCAF2 POLM PREX1 DGKD NHSL3 PSMD3 NLK EVI2B ICAM1 ELFN2 SCAPER ZNRF1 ZNF48 IFT57 MPI HABP4 KRT18 HSCB SGMS1 DLG3 CDC14A TPI1 CENPV RPL29 DHTKD1 SEC24D MAK16 RAD51C ORC6 AFAP1 ZHX2 GPAT3 CENPI MYO9A ZNF623 AAK1 MED14 DONSON HBP1 PGBD1 MALT1 CPPED1 CAMSAP2 ETNK2 NBEAL1 DDX56 TMEM121B TCF12 KIF2A ZNF84 ACSL1 COPG1 ROM1 EHD4 IL18R1 NIPSNAP2 SNRPC TSTD2 RRM1 KPNB1 OTUD5 DMXL1 ZNF331 TMOD1 FH GRB10 RRP7A SH2B3 BLMH QSOX2 UBE2D4 SMOX RTL10 ENDOD1 PIK3CA KLHL6 PSMD11 TNIK WDR89 LZTFL1 TFG TTPAL TNFRSF1A GALNT6 NLN BCKDK NAGPA ANKZF1 INPP5F RPL3 RIMKLA VASH1 INO80 ST3GAL1 MAGI3 AFG2A ELAPOR2 GLB1L3 MAML2 LAMP1 ZNF10 AHCYL2 ZNF367 BRD10 FIG4 TRANK1 PLEKHH2 HSPBP1 GMPR2 SLC39A10 ATXN7 ACAA2 H2AZ2 BEX4 PTCHD1 RCN1 CDC25B PCED1B HSPG2 KIF1B ASPM SYNE1 P4HB TXK PDE4DIP PLEKHO1 COL6A1 SLC22A23 TRIM52 INAVA EHMT1 ZNF276 PALLD AQP3 RUVBL1 ZNF699 PLIN2 WWC2 ITPRIPL1 KDM2A ELMO1 TXN KIAA1671 PGM3 ZSCAN32 CFAP36 ALDH1B1 RAD18 RPL37 MRPL23 G6PD WDR4 CRIM1 GALK2 MEAF6 YPEL2 PASK CIB1 FOXM1 NRIP1 TUBA1C ADA2 UBA52 ZNF230 ASH1L NFIA ZKSCAN1 DPYD TP53BP2 USF2 NR3C1 UQCRQ FAM43A ASB7 SLC16A1 ISOC2 EGLN1 SDHB RAB8B RNF20 MAX CD300A RNF103 SYNE2 LATS1 PELI2 ALG1 EIF5A2 TUBG1 UBLCP1 NGLY1 DENND11 BARD1 CTSC HIP1R CFDP1 ERRFI1 EXD2 RPS16 MYO1C EIF5A ARL2BP SLC41A2 KDM3A ZKSCAN8 RPL34 CAMKK2 LGALS1 EIF3H NFIX SMIM14 RPS13 SARDH ABCB7 KCNH3 PGAM1 CCDC71L TTC17 SLC16A3 TRMT61A TPCN1 MORC4 SLAIN1 HIPK2 EARS2 TBC1D8 SMARCA2 FCGR3A FRAT1 ZNF292 MTMR2 HLA-E VARS1 RIOX2 PDE7A SNX33 ALAS1 CLEC2D PPP1R13L BPGM PPP1CA TMEM106C RILPL2 PDE4D ECH1 YIPF5 PFKL PRF1 CEP126 IFRD2 TNFRSF11A EIF4A2 PRRT3 NKG7 YWHAE MRPL27 RDX PPIF EDEM1 SEC13 PAK1 CLN5 DPP3 GCSAM RPL26L1 EIF4G1 AGK NR1H3 DDIAS RIPOR2 ZNF3 TULP4 CEP350 ELAVL1 TRPS1 GRWD1 PRDX1 RGS19 NASP KDM7A GINS4 STK38L ZNF184 LRRN3 GPRIN3 HERPUD2 BTG1 PA2G4 CDS1 SNX30 F11R RNF181 FAM111A P2RY10 RPL13A ATAD3B TRIM4 SELL PFKFB4 C1GALT1 BSPRY GPR157 PIWIL4 SLC27A2 ZNF572 ARHGAP19 ALOX5AP BTLA LRRFIP2 PTPN4 SLC25A11 VPS37B MRPL58 GPR153 FBLN7 LAMP3 RFFL LEMD3 PYHIN1 TAMALIN ZEB2 RRP1 FGFBP2 XTBD1 DNAJB11 TAF9B SARAF SIRAL2 PEPD ADSL ELAC1 DENND2D TRAK2 ERBIN PGM2L1 GNPNAT1 KIF5C B3GALNT1 ANXA2 SMAGP HIP1 RNASEH2C KIF2C EEF1B2 UBL4A TRIP13 SNTB1 ATG7 PHC1 RHOF RBM33 RRS1 PHACTR2 ZDHHC15 ZNF449 NF2 PNMA1 AK5 TMEM165 SLAMF1 FAHD2A HLA-DOA ZNF41 PIK3R5 RSBN1 NOG PDIA5 PFDN5 RFT1 CHST3 SIK3 STX16 DNAJC9 PFKFB3
Column: 12915_2018_518_MOESM4_ESM.xlsx-Clusters-hgnc_symbol
Caption: of genes in the Mock control and in the iTreg time series (Additional file **4**)  Table S3. Clustering and functional annotation. (XLSX 214 kb)

Genes (321): CMTM6 RDH10 SPSB1 IL13 RHOF HSP90AA1 PLEK2 CD2 FLOT1 ITGA4 FMNL3 MAPK6 GSE1 SARDH APBB1IP SMAD7 RPL31 NELL2 SMURF2 LPAR6 ANKRD28 ZNF853 S100A11 PINK1 MYL12B MBP GLIS2 TMEM65 SOCS5 ZCCHC9 COA1 BTBD19 TSPAN14 ZNF791 CXCR5 TEX30 GALNT10 FGFBP2 TNFSF11 ARHGAP25 PLEKHO1 PPFIBP1 RBM38 NKG7 ATP1B1 KIF5C BCL9L CHST3 ZBED4 DENND11 PLEKHA6 FRS2 FNBP1L CDK5R1 SIAH3 ZNF879 PDE4DIP BIRC2 AGMAT GPR157 UBL4A CST7 DKC1 CCR5 SLC44A1 KBTBD2 NR3C1 FBXO34 CNST EXPH5 MID2 FHIT BMPR2 TSC22D3 SLC35D2 ELK3 PRRT3 JAZF1 ITGAE BACH2 SLAIN1 FURIN PSMB2 NLRC3 ID3 AK5 ARHGEF3 KLF13 PDCD4 SMAP1 SLC22A23 SCML4 SERINC5 PAK1 GPR174 PSMC3 SATB1 RPS27 DAGLB ST8SIA4 GABARAPL1 FUCA1 CD58 CD6 NUAK2 PREX1 SS18 GRK6 ADAM19 ZNF75D CD200 VASH1 LPGAT1 PSMD14 BCL2L11 GADD45B QPCT RCBTB2 ZNF329 CCR7 GATA3 PRKAB1 SNTB1 MIDEAS NRIP1 SAMD3 UPP1 TJP2 ARHGAP12 TGFA NCR3LG1 ACVR1 GLIPR1 KCNC3 DENND1B OCIAD2 THBS1 HS3ST3B1 BCOR ABCD2 RGS19 GPRASP1 PMEPA1 RGCC KLF11 NOTCH1 RCC1 MYO1D PPP1R14B VIM SPTBN1 ZNF629 PIK3IP1 LDLRAD4 CERK GNPNAT1 MEST NIPAL1 CYTH3 H3-3A PTK2 SKI CTNND1 AK2 KDM7A TES IL18RAP TPST1 JADE1 CTSW NPL ACSL1 PLCL1 PWWP3A RCL1 AUH FZD1 KCTD21 HK1 EVA1C ZNFX1 CAMK2N1 TSC22D2 ADD2 TRIM8 ERVH48-1 MEX3C GRAP CCNG1 ZFP36L1 LEF1 SLC7A6 STAMBP TPT1 GPA33 TRAT1 MICAL2 NUP205 TCP1 SKIL TIPE1 NR3C2 USP3 TMEM71 PITPNC1 RGS16 RXRA GAB2 GPATCH2L KCNA3 ELF4 RFFL KCNJ15 MAP3K2 ETNK2 GPAT3 RAD51C ARID5A ZNF821 IVNS1ABP KLHL6 CDS1 PIK3R5 LAT2 SAYSD1 EEIG1 DENND2D FBLN7 LGALS3 SESN3 NFIL3 COL5A2 PLEKHA2 FKBP11 NOG IRS1 BPGM SCPEP1 IRF2BPL MAN1C1 TTC39C ZBTB2 TMEM229B GLB1 FOXP3 PGBD1 NKD1 OLFM2 SCARB1 RIMKLB SLC12A6 OXNAD1 TP53BP2 DEF6 PDCD1 TIMCC PLEKHA1 PHLDB3 ITGA5 PGM2L1 SLC40A1 CPEB2 MMP25 AHNAK PLK3 YPEL2 SACK1G AKAP13 LRRN3 ZBTB20 ZMAT3 EIPR1 TRIM22 LRRC59 USP35 DAAM1 ZFPM1 ZNF559 SMURF1 BTG1 PCNX1 ZNF276 FBXW11 EFCAB14 BHLHE40 SASH3 FOXP1 CA2 SERTAD2 IKZF4 CSNK1G3 GRAPL SHISAL2A PLEKHB2 KIF1B ARRDC2 NDFIP2 SNRPC PLEC EDEM1 CHST15 RASGEF1B UBE2M PHC1 CD101 BTLA CD48 RAB33A KLF10 PDE4D IFNAR2 DHRS12 HBP1 ZC3H8 CABIN1 SLFN13 SLC20A2 CTSL TNFRSF25 TSPAN18 ABCB1
Column: 12915_2018_518_MOESM5_ESM.xlsx-node_table-EnsemblID
Caption: correlate with the profile of the clusters containing known FOXP3 activators (e.g., BACH2, FOXO1, STAT**5**)  Table S4. Network nodes and edges. (XLSX 109 kb)

Genes (324): HSP90AA1 ANKRD28 NDFIP2 RXRA PPFIBP1 TMEM229B HS3ST3B1 ADD2 RPS27 ZNF629 FNBP1L PCNX1 PLCL1 PREX1 SCML4 ARRDC2 CCL4 NELL2 MAN1C1 FBXO34 SKIL SCPEP1 CPEB2 RAD51C SASH3 PSMC3 PHLDB3 FLOT1 GPR157 PDE4DIP SLC35D2 CD58 EVA1C PDE4D TMEM71 GPR174 PSMB2 BCL9L TSPAN18 JAZF1 IVNS1ABP NIPAL1 PLEC LGALS3 HK1 TRAT1 AGMAT AUH RGCC NFIL3 SACK1G BHLHE40 ATP1B1 SARDH PGBD1 SERTAD2 DENND1B CHST3 FGFBP2 BMPR2 KCNA3 ARHGEF3 NR3C2 PDCD4 GNPNAT1 LRRN3 OLFM2 ZFPM1 CMTM6 IFNAR2 CD200 EIPR1 ZC3H8 MBP SLC12A6 TEX30 OXNAD1 EXPH5 DEF6 CAMK2N1 ZNF879 KCTD21 RBM38 SERINC5 SATB1 GSE1 SHISAL2A GRAP MICAL2 MMP25 FRS2 FHIT ZBTB2 DENND2D DENND11 GABARAPL1 SPSB1 LRRC59 MID2 FURIN ABCD2 RGS16 FKBP11 CYTH3 ACSL1 PLEKHA6 ARHGAP12 TRIM22 SMAD7 TNFRSF25 VIM NLRC3 GATA3 DHRS12 ZNF821 ARID5A PLEK2 BACH2 STAMBP SAMD3 SLAIN1 CERK PAK1 IRS1 NCR3LG1 CA2 KDM7A CCL3 HBP1 OCIAD2 RCC1 TTC39C BIRC2 PLK3 AHNAK CTNND1 GALNT10 TCP1 FOXP1 JADE1 SLC44A1 ID3 ZMAT3 NRIP1 TP53BP2 BPGM RCL1 IRF2BPL TRIM8 IKZF4 TSPAN14 MAP3K2 ZCCHC9 EPOP UPP1 BTBD19 PGM2L1 KIF1B TMEM65 EDEM1 RGS19 NR3C1 ZBED4 CD101 SPON1 PLEKHB2 PPP1R14B MAPK6 ZNF276 GLIS2 DAGLB ETNK2 NUAK2 SCARB1 TIMCC USP3 AK2 GRK6 BCL2L11 PLEKHA2 ZNF75D KLF11 CTSW COA1 PRKAB1 SS18 SIAH3 ZFP36L1 PIK3IP1 UBL4A PITPNC1 GLIPR1 LEF1 KCNJ15 RIMKLB CTSL TJP2 BTLA CCR7 ADAM19 CD6 MYL12B KLF13 TES AK5 SNRPC PINK1 PDCD1 ITGA4 ITGA5 CSNK1G3 RAB33A BCOR RCBTB2 LDLRAD4 RASGEF1B H3-3A NKG7 ACVR1 AKAP13 LAT2 GRAPL FMNL3 ELK3 ZNFX1 RDH10 ABCB1 ZNF329 SLC22A23 MIDEAS ERVH48-1 MEST GPA33 MYO1D GPATCH2L APBB1IP SESN3 SOCS5 TPST1 DAAM1 PMEPA1 KLHL6 THBS1 S100A11 TSC22D3 ITGAE BTG1 SNTB1 PLEKHO1 LPGAT1 SPTBN1 PRRT3 ZNF791 FZD1 PHC1 NOG DKC1 NBPF9 SLFN13 PTK2 SKI FOXP3 CXCR5 CST7 ARHGAP25 ELF4 QPCT RHOF KIF5C KCNC3 EEIG1 SMAP1 NPL CCR5 TGFA PLEKHA1 SLC20A2 COL5A2 CNST KBTBD2 PSMD14 CD48 FUCA1 CDS1 SLC40A1 RFFL NOTCH1 TIPE1 SMURF1 LPAR6 GPRASP1 RPL31 SLC7A6 CHST15 FBLN7 USP35 CCNG1 ZBTB20 VASH1 IL13 CD2 CDK5R1 TSC22D2 UBE2M CABIN1 MEX3C ZNF559 SAYSD1 NKD1 NUP205 TNFSF11 IL18RAP ST8SIA4 FBXW11 ZNF853 SMURF2 YPEL2 GLB1 EFCAB14 GAB2 KLF10 PIK3R5 GADD45B TPT1
Column: 12915_2018_518_MOESM5_ESM.xlsx-node_table-hgnc_symbol
Caption: correlate with the profile of the clusters containing known FOXP3 activators (e.g., BACH2, FOXO1, STAT**5**)  Table S4. Network nodes and edges. (XLSX 109 kb)

Paper: PMC5937035 (part 2 of 3)
